Paper: PMC12038930
Source: Rummagene, which extracts columns of genes from supplementary tables. Genes are given as human symbols even where the study used another organism, and not in the table's order.

Column: 12935_2025_3688_MOESM19_ESM.xlsx-Sheet1-Target_gene
Genes (12): ASPHD1, BAMBI, BBOX1, CXCL9, DNAJC6, EPO, GAPDH, GMPS, IL7R, MPZL2, NRP1, VTCN1
